Paper: PMC12092795
Source: Rummagene, which extracts columns of genes from supplementary tables. Genes are given as human symbols even where the study used another organism, and not in the table's order.

Column: 41598_2025_2490_MOESM1_ESM.xlsx-Additioanal_file_3_SCT_DEG-gene
Genes (1361): GADD45A, S100A9, MTPN, SPINT1, GNAI1, KLF2, TFAP2A, EDEM2, SORBS1, OSBP, MKLN1, SGMS2, DDI2, ACTN4, GCSH, ALG3, LDHA, RNF217, USP48, TM9SF3, ARL15, SGPP1, MID1, SELENOF, SMARCA1, ARHGAP32, GASK1A, LDLR, TMEM184B, BAZ1B, VIM, SELENOS, BCL7B, RERG, SLC39A8, GMCL1, DAPP1, COPB2, BPTF, RASEF, ZFP91, PIK3R1, ABTB2, SYNGR1, IFNGR1, ISCU, TREML2, LGALS1, LYPLA1, NOTCH2NLC, DSTN, PMM2, TNPO1, MAN1A2, LTF, REEP3, CSRNP1, CLIC4, DENND4C, LMNA, RAB25, LIN28B, BTBD9, FOXK2, CD44, IL6ST, SH2D3A, DEK, TES, MYO5B, VCL, CDH5, PSG9, MAPRE3, ARFGAP3, CRY1, PLEKHA5, NAV1, SNX5, CDK7, NCKAP1, TIMMDC1, ARHGAP21, RRBP1, ASXL2, NARS1, YIPF6, PTTG1IP, IRS2, TMEM248, ACSL3, LCOR, JPT2, RAB9A, FAF1, FOSB, SEC11C, TMEM131, SPCS3, RCN1, DDB1, HSPA1A, PPP2CB, UBE2Q2, MAFF, LGALS14, BRD2, AHI1, SLAIN2, RAD21, SLC71A2, EZR, DCAF1, AKAP9, NEDD9, RIMKLB, RNF223, PPP2R5E, CCNDBP1, CNN3, AKAP12, KATNBL1, P4HB, CDC42BPB, KAZN, UBXN4, GCC2, PARD3, ITFG1, GREB1L, TRIP11, AMOTL2, PPP1R15A, RAB1A, WEE1, DHX9, NBEAL1, CAV1, CRISPLD2, BUD23, TUBB2A, SPTY2D1, RNF103, TPBG, TINAGL1, PCBP1, BLNK, SLK, ATXN7, S100A13, CLDN7, DNM1L, LRRC32, H1-0, TIMP1, ATP11A, DAG1, ZFP36L1, BACE2, TMEM117, IGF2, COG5, NR4A1, XAGE2, IRF2BPL, SOCS6, CALU, PARD6B, LGMN, APLP2, CRIM1, SECISBP2L, KRT8, NUP153, YTHDF2, ARHGEF35, ADNP, TASOR2, ATP6AP2, MTCH1, RB1CC1, MYO1E, VPS4B, TNFAIP3, SMARCA5, SMARCA4, ADGRL3, IL1RAP, HBA2, LEPROT, KIAA1217, MCAM, SNX9, CPEB4, GRIP1, ABCA1, USP43, SNRNP200, NCOA3, SPINT2, TPI1, GNS, BDP1, UBE2B, RTN3, TPR, EP300, PRPF40A, HSPB1, SOCS1, TBX20, PUDP, GRHL2, PDS5A, FBLN1, EIF1, MYADM, ERRFI1, GRN, COPA, MME, KMT2C, ATP10D, TUT7, SMC5, PPIB, GLMP, HLA-C, TWF1, GMDS, MRTFA, PNRC2, LAIR2, FAM114A1, H2AZ1, TM2D1, SELENOK, JTB, POLR2A, NR2F2, LMTK2, HDAC5, SCFD1, HNRNPH3, INHA, PTGES, ZMYND8, HOPX, CCDC47, TNRC6A, FRMD4A, GALE, C1GALT1, PAPOLA, VGLL4, LRRC1, USP25, TNFRSF21, SUPT6H, TLE5, STX3, COPG1, KIF2A, PCM1, SPTLC1, CALM1, LEP, SMARCC1, FIGN, DYNC1H1, SLC49A4, GLCCI1, GTF2IRD1, TJP2, PERP, RHEB, PPP1R3B, COL17A1, SLC16A3, VGLL3, NUP50, GFPT1, FMN1, CDK13, ITGAV, HES2, MKRN1, NUP58, TFG, PEAK1, KDELR2, IER3IP1, LATS2, SHTN1, SRRM2, PTPN14, PINK1, PDLIM2, HLA-G, TECR, USP1, YAP1, NEK11, HLA-A, LRIF1, TENT5A, ERP44, PPIL4, BCL9L, KLF6, LETM2, TTC3, LAPTM4A, PPP1R12C, SF3B1, TBX3, FOXN2, CLASP2, SH3RF1, LYPD3, SH3PXD2A, MT-CO3, RBM47, CST6, ANKLE2, UBL3, ANXA4, DVL1, HSPB8, XRN1, STS, ROCK2, SEC24D, REV3L, TTLL5, CDO1, PLEKHM2, KTN1, SVEP1, GAREM1, SDF2, RAPGEF2, DIAPH2, SFXN3, PIEZO1, MINDY2, CLINT1, MYH10, PLIN3, ATP1B3, ATF3, DIP2C, HSPA2, SECISBP2, RCN2, TOP1, TMEM263, TNS3, MBD1, OSR2, ARID3B, CEBPZ, EPRS1, PHLDA2, LVRN, FAM120A, TRIP10, CYB5R1, TPD52, NDFIP2, IGFBP5, PDCD6, ALKBH5, PWWP2B, SRRM1, BTBD7, SOX13, JOSD1, TRIM29, SFRP1, MLEC, WDR48, HACL2, NAA15, DSP, FNBP1L, SERPINE1, IFITM2, FBXO11, TRIO, LPIN2, PROCR, LAMP2, ZNF148, BTG1, UPK1B, VWA1, LIMD1, NOCT, CHCHD10, PPT1, MAML3, SLC35E1, RCOR1, TM2D3, ATF6, CTSA, ATRAID, BCORL1, IGSF8, PLEKHA1, MOK, PSG2, FN1, IER2, EVI5, GIGYF2, CD55, GALNT1, CMIP, PPARG, TFPI, YME1L1, USP8, PDE4DIP, NT5E, TRIM56, DRC8, DUSP5, SH3GL1, CGA, DNAJA2, CGB3, RALGAPA2, TNKS2, FYRD1, BPGM, HERC1, EFHD1, SSR1, ABCG1, ARLN, KIF21A, FAM120AOS, APP, DYRK1A, CSH2, PIK3CB, UPP1, HTRA4, KLF10, ARL8B, HK2, BCAR3, SBNO1, ATXN2, KRT17, MTMR1, GPX3, TGIF1, TUSC3, TSC22D2, EIF5, ITGA5, PLEC, RELB, ANKRD9, HSD17B1, FAM43A, HSP90B1, GPATCH8, UBE3A, TSPAN13, LLGL2, UBR1, UBE2K, TAF1B, HM13, ANKHD1, CD63, TRIM58, KISS1, ITPRID2, KMT2E, RAI14, SLC44A2, SGK1, SESTD1, H4C3, UBE2H, WAC, SAMTOR, USP47, RDX, SLC6A8, CENPT, ERLIN1, FBXW7, BCAS3, ZBTB38, CHPF, UBR5, DESI2, MT-CO2, SSR3, BCAP31, MTSS2, MDM2, HMGN3, RHOB, DDX21, DHX15, TPRG1L, RTF1, FGFR1, DDX60L, RNASE1, RREB1, CLU, SLC19A2, INHBA, NRBF2, PTGFRN, TUSC1, SEC62, SNX6, CLDN4, GLG1, ARF4, DNAJC15, NR6A1, DDX1, EPC2, YIF1A, SLC39A6, OSMR, PLCL2, AMOT, QSOX1, RAC1, KRT86, ICE1, GARRE1, ID3, CSNK1E, ESR2, AHCYL1, VPS35, SKAP2, ZNF440, COG3, MROH1, TGFBR1, PDIA3, TOMM6, DDR1, CCNL1, KDELR1, SMUG1, GNA12, PRRG1, YIPF2, TMEM14C, RER1, AQP3, GSTA3, CD9, SPTLC3, RNF145, S100A6, PLD3, CRPPA, ATP6V0C, ZNF704, ANXA2, BAZ1A, NIPBL, COBL, SELENOM, ERVH48-1, PSG4, RAB21, KPNB1, COL3A1, DSG2, BBX, SURF4, ATP6AP1, RRAGC, HDLBP, SLC35F1, LSM14A, TNS4, PUM2, GAB1, CSDE1, UBQLN1, ARHGAP12, OSBPL10, CSF2RB, AHNAK, FAM3C, OSTM1, TMBIM6, KRT19, NEDD4L, PPIG, LNX1, NEMF, NDEL1, KLF3, FAM135A, AKIRIN1, SYDE1, DHRSX, ADAMTS1, PRKD3, ANKIB1, FEZ2, RGS16, ATP6V1E1, PRDM2, ACKR2, CLMN, TJP1, PRDX4, CDC50A, ANXA7, KLF5, PLIN2, PPFIA1, UCHL3, PRRC2C, DNAJC1, SFSWAP, TACC2, DHX32, HEATR5A, MAML2, ATP6V0D1, SLC6A4, SYT1, FAM3B, DSE, NEBL, MAGT1, GBF1, HEXB, KLHL8, SMIM5, TMED10, ADAM9, TBC1D22A, CAPRIN1, STAT3, ATRX, FOXJ3, BIN2, RSF1, GDI2, CYB561, OBSL1, IWS1, USP53, LIFR, PSMD1, MED13L, KANSL1, HSPA5, PDLIM5, LRRC8A, PLAC1, HLA-DRA, ZCCHC7, KDSR, RBM26, TEAD1, TMSB4X, EMC7, DACT2, ARID3A, PTMA, ST13, MEPCE, NDRG1, LINGO1, RASSF7, RLF, CTCF, ERLEC1, CUL1, CEP350, SLC3A2, SPCS1, TMEM87A, RASAL2, EGFR, SIK3, CITED2, CREB3L2, SLC44A1, SYNE2, DYM, TLN1, ANKRD17, DOCK5, STAT5A, ATMIN, GCH1, ACER2, SYNJ1, MT-CYB, ACBD6, SLC60A2, SCCPDH, FLT1, SEC13, TNFRSF12A, WNT7A, HTRA1, TMEM45A, GPATCH2, GSE1, EXOC6B, ADIPOR1, LY6K, SSR4, DDA1, UGGT2, PAM, RAB31, WDR43, PHAX, ATP6V0E1, DUSP14, SERPINA3, PPP3CA, KIAA2013, ATF1, PKN2, SPEN, RETREG2, CDC42EP1, LMBRD1, NECTIN4, PDPK1, CDS1, EEA1, CALD1, TM9SF2, MYDGF, CYP20A1, IRF2BP2, CCNK, TNFAIP2, HUWE1, GPBP1, SLC1A3, DIO2, ESYT2, SEC23A, ZSWIM4, CGB5, SLC39A7, IL6, AIF1L, ATF7IP, SLC2A1, P4HA1, NEU1, CD164, KIAA0232, MIDN, AMOTL1, ZNF292, SETD5, IER3, KRT18, IDH2, EIF4G2, RABGAP1, MTUS1, PGM3, ASCL2, TBC1D23, CUL3, CRYAB, XBP1, PEG3, DNAJB9, UBAP2, TMEM208, ARF6, FBXO32, AP3S1, ARHGAP29, AGAP1, COPB1, ITM2B, CDYL, LUC7L2, VPS13B, IGF2BP2, YWHAG, VPS41, FAM107B, BPNT2, RANBP9, DLK1, TFAP2C, SND1, SREBF1, PDIA6, TGOLN2, PER2, WWC1, GOLGA2, RAB6A, GLIS3, ANKRD12, TCL1B, SON, SEC63, GATA3, INO80, SH3D19, MT-ND5, NPEPPS, EFL1, PXN, GALNT6, SKIC3, SPPL2A, SOD1, CHD9, PPP4R2, TMEM9B, ARHGAP5, ZNF24, WNK1, NR1H2, SRPRA, PBRM1, PALM2AKAP2, HOOK3, UMAD1, FERMT2, DERL3, GLI3, ETS2, TMBIM4, SEC31A, ANXA3, YWHAZ, TAF3, SRGN, ZBED1, CD46, MAP4, EFEMP1, FNIP2, SAR1A, TSG101, SIGLEC6, CEBPA, TDRP, OXSR1, CNPY2, TMED4, GOLPH3, ERC1, TENM3, CHIC2, UTY, REST, TUBB4B, CTBP2, NR2F6, EPB41L5, CPM, CREBRF, PPME1, MYOF, CSHL1, PPFIBP1, FCHO2, NCOR1, MT-ND3, IDS, HNRNPF, PXDC1, DLX3, LAMP1, SWAP70, MCFD2, USP34, TRPV6, CLPX, IGSF3, YIPF4, TINCR, ENG, GRHL1, FTO, MAST4, NCSTN, GULP1, ATP6V1C2, TMEM54, THRAP3, SERINC1, MBD2, N4BP2L2, CDKN2AIP, FNIP1, CCN1, SLC25A36, NUCB2, U2SURP, LRP11, GATAD2A, GH2, CCK, PSAP, GNGT1, BAZ2A, SPTBN1, TACC1, COLEC12, NSG1, PPP1R9A, SINHCAF, ERGIC3, ARL6IP1, CPVL, PAK1, CKAP4, PEBP1, SUZ12, MICU1, TAX1BP1, SUPT5H, BNIP3L, CORO1C, LMO4, WDR45B, CORO2A, GINM1, PRKDC, ADAM12, RHOBTB3, SASH1, OCIAD1, NPAS3, KRR1, SLCO2A1, COL1A1, DNAJC3, RDH13, LSR, CXXC1, RPN2, ISM2, RIPOR2, DDX5, TRIM24, THSD7A, FRZB, AZI2, JUP, PTPRU, MON2, RPS6KC1, USP36, CEP85, NR4A3, PIM3, N4BP1, STRBP, FMNL2, SLC27A6, ZFHX3, LCP1, RPS6KA5, PRSS22, RAB3B, MUC1, RASSF8, NUS1, SPPL3, CDK19, CTNNA1, CLIP1, PTPRF, PIP5K1A, CPNE8, GPC3, NCOA4, SNX2, FUCA2, PRRG4, TMEM109, MXI1, SMC3, NUFIP2, SEPTIN9, PDIA5, RERE, DAPK1, HACD3, SHOC2, MICAL3, TAF4B, PKM, PGRMC2, HELZ, PNPLA2, EFNA1, KIDINS220, UGCG, IQGAP1, MICALL1, RAB2A, NSD3, BACH1, VGLL1, RAB11FIP1, TXNL1, TMED1, RHOU, ACBD3, PAPPA2, PPP1R12A, EIF3A, HPCAL1, PTPRK, IMPA2, TMCO1, LY6D, PLAAT3, DUSP1, LRP10, BMI1, CAPN6, ZCCHC2, COX7C, MKNK2, LIMK2, AQP11, AFF1, PHLPP1, GNPTG, RFK, NAV2, FOS, BGN, ST7, PALS1, PIK3C2A, ACAP2, SYN3, SERINC3, DSCAM, CSF3R, DDX24, BRD4, PTK2, MPHOSPH8, MFSD12, ABCA12, AP5B1, STARD10, CTSL, SH3BP5, TLE1, STX11, HSD3B1, ARID5B, RPN1, ITGB1, SLC7A5, GPRC5A, ANKRD37, CTSH, TMED7, RHOBTB1, DNAH11, RYBP, SH3BP4, TARBP1, H1-10, GNAQ, KLHL29, HIVEP1, NFKBIA, MBNL2, CEP63, PRPF8, PLOD2, SERTAD4, LGALS3BP, EMC4, TNIP2, SBDS, CUL2, LTBP1, IFIT2, TMEM179B, C6orf89, CLTC, ELF1, CFD, PSG3, PATJ, GOLGB1, PIGA, BRI3, MORF4L2, HOMER1, CSH1, TMED9, STBD1, FAM184A, MESD, ZNF106, PGCKA1, NUCLEOLIN, GORASP2, ANP32B, GFOD2, MTHFD1L, MED10, TMF1, RSRC2, PPP6R3, PAFAH1B1, LMAN1, ERO1A, TLK1, GALNT2, CHD1, SPAG9, BTAF1, SLC7A1, CHMP2B, MPRIP, DEGS1, ZNF703, CHID1, CCSAP, BASP1, SLC38A9, STRN, CHTOP, CXXC5, IGFBP1, SPCS2, CD151, NFKBIZ, COBLL1, HBG1, SLC39A1, PPP1R15B, F11R, TNFRSF1A, CARD18, UFM1, FKBP8, SLC30A2, IFIH1, SDC4, LIMA1, PHIP, MYO1D, USP16, SDF4, ATOSA, C12orf75, CNBP, HSDL2, MT-ATP6, ELF3, UBASH3B, RPS10, ITIH5, SERTAD1, TPP1, PKP2, STK3, EIF3B, NRIP1, PKP3, C5orf24, CTAG2, RTN4, TMEM108, OPN3, NR3C1, FAF2, WIPF2, ARHGAP24, PDZD2, KAT6B, IER5, ARID1A, CANX, TCEAL4, GRAMD2B, RRAD, NFX1, SUMF1, ARID4B, SH2D5, ADK, COX7B, SART1, EGLN3, GSTP1, PTPN12, SUCO, ARHGAP45, ABHD12, AUP1, ERP29, DDOST, MARK3, HNRNPAB, UGP2, DIAPH1, HIC2, REEP5, SAV1, TRIP12, PLPP5, PUM1, ATG12, PRSS8, TIMP3, GAPDH, TMED3, DDX46, KIF13A, ZC3H13, CCDC186, TMEM59, BCAP29, ABI1, OS9, ANO6, MAN1C1, ANKRD10, IL2RB, SCAMP2, EXPH5, CILK1, ERBB3, MGLL, EBI3, MAPK1IP1L, YY1, SYNCRIP, ZNF217, WIPI1, SMURF2, DYNC1I2, RND3, BLTP2, PDIA4, SHANK2, HNRNPK, TMEM50A, TCF7L2, FGD6, KIF5B, IRF1, STAG1, TRAM1, OVOL1, DOCK9, MFAP5, TGFBR3, NEURL1, FHL2, CSPP1, TANC2, CD74, BZW1, ZC3H12A, KRT10, SRSF4, PTPN21, OGDH, ADIPOR2, DARS1, RIOK3, PLK3, BMPR2, SMAD2, DSC2, KLF4, CITED4, IPMK, RNF13, VWCE, SLC35A3, IRX2, EPAS1, GATA2, MAP7, YTHDC1, ITPR2, CCAR1, FSTL3, FLNB, RBM25, PNPLA8, TLR3, SLCO4A1, ID1, WASF2, AFDN, SLC38A1, YES1, STEAP4, SDF2L1, MAK, PLXNA2, GLDN, WBP4, GREM2, RASA1, HERPUD1, TRIM33, CFB, PHLDB2, FHIP1A, ANO2, OPHN1, MORC4, CCL4, LIMCH1, RIOX2, SRP72, NLRP2, MLLT10, GOLGA4, ZBTB7A, YIPF3, SEMA4C, ZFR, ADGRG6, HBA1, BZW2, GBA1, TMOD3, NAA35, ARNT2, AFAP1, ASH1L, PLK2, LAMA5
